Paper: PMC3409850
Source: Rummagene, which extracts columns of genes from supplementary tables. Genes are given as human symbols even where the study used another organism, and not in the table's order.

Column: v1.xml-Table_I-Positional_candidate_gene_ofinterest
Genes (13): ATG16L1, PLCL1, ZFP36L1, IRF5, CPEB4, NOD2, ZMIZ1, PTPN22, NDFIP1, IRGM, FADS1, PTPN2, BACH2
